Paper: PMC12520974 (part 2 of 3)
Source: Rummagene, which extracts columns of genes from supplementary tables. Genes are given as human symbols even where the study used another organism, and not in the table's order.

Column: 44161_2025_709_MOESM2_ESM.xlsx-Fig_4c-Fig_4c_Marker_genes_used_in_the_heatmap_for_each_MacMo_subpopulation
Genes (1995): A2M, AATF, ABCA1, ABCA6, ABCA9, ABCC3, ABHD5, ABHD6, ABI3, ABL2, ABRACL, ACAA1, ACAP1, ACOT9, ACP5, ACSL1, ACSL3, ACSL4, ACTN1, ACTN4, ACTR3, ADA, ADA2, ADAM10, ADAM17, ADAM28, ADAM8, ADAM9, ADAP1, ADAP2, ADAR, ADD3, ADGRE1, ADGRE2, ADGRE5, ADGRG6, ADISSP, ADK, ADM, ADRM1, ADSS2, AFF3, AGFG1, AGO1, AGO2, AGPAT3, AGTPBP1, AGTRAP, AHCTF1, AHR, AKIRIN1, AKIRIN2, AKNA, ALCAM, ALDH1A1, ALDH2, ALDH3B1, ALKBH7, ALOX5AP, AMPD2, ANAPC11, ANAPC15, ANKRD13A, ANKRD13D, ANKRD28, ANKRD44, ANP32A, ANP32B, ANP32E, ANPEP, ANXA2, ANXA6, AOAH, AP1M1, AP1S2, AP2A1, AP2A2, AP2S1, AP5B1, APAF1, APBB1IP, APEX1, APH1B, APOBEC3A, APOBEC3C, APOBEC3G, APOBR, APOE, APOL3, APOL6, APPL2, APRT, AQP9, ARAP1, ARAP2, AREG, ARF5, ARF6, ARFGAP3, ARHGAP18, ARHGAP24, ARHGAP25, ARHGAP26, ARHGAP27, ARHGAP29, ARHGAP30, ARHGAP5, ARHGAP6, ARHGDIB, ARHGEF1, ARHGEF12, ARHGEF18, ARHGEF3, ARL4A, ARL4C, ARL5B, ARL6IP4, ARL6IP5, ARL8B, ARLN, ARMH1, ARPC1B, ARPC4, ARRB1, ASAH1, ASAP1, ASCC3, ASGR1, ASGR2, ATF3, ATF5, ATG2A, ATG3, ATOSB, ATOX1, ATP11A, ATP13A3, ATP1A1, ATP1B1, ATP1B3, ATP2B1, ATP5F1A, ATP5F1B, ATP5F1C, ATP5F1D, ATP5MC1, ATP5MC2, ATP5MC3, ATP5MF, ATP5MG, ATP5MJ, ATP5MK, ATP5PB, ATP5PD, ATP5PF, ATP5PO, ATP6V0D1, ATP6V0E1, ATP6V1A, ATP6V1B2, ATP6V1F, ATP6V1G1, ATRN, ATXN7, AURKAIP1, AVPI1, AXL, AZI2, AZIN1, B3GNT5, B4GALT1, B4GALT5, BACH1, BANF1, BASP1, BATF3, BAX, BAZ1A, BBLN, BCAS2, BCAT1, BCL11A, BCL2, BCL2A1, BCL2L11, BCL3, BCL6, BHLHE40, BHLHE41, BID, BIN2, BIRC3, BLNK, BLOC1S1, BLOC1S2, BMP2K, BORCS5, BRK1, BST1, BTG1, BTG3, BTK, BTN2A2, BTN3A2, BUD23, BZW1, BZW2, C11orf21, C12orf75, C16orf54, C19orf38, C19orf53, C1QA, C1QB, C1QBP, C1QC, C1orf162, C1orf54, C2, C3AR1, C5AR1, C9orf72, C9orf78, CACYBP, CALHM6, CALR, CAMK1, CAMKK2, CAP1, CAPG, CAPN2, CAPNS1, CAPZA1, CARD9, CARS2, CASP1, CASP4, CASP5, CASP8, CASP9, CATSPER1, CAVIN2, CBL, CBX3, CCDC12, CCDC141, CCDC152, CCDC6, CCDC69, CCDC85B, CCDC88A, CCDC88C, CCL13, CCL2, CCL20, CCL3, CCL3L3, CCL4, CCL4L2, CCL8, CCM2, CCND1, CCND2, CCND3, CCNDBP1, CCNH, CCNI, CCNY, CCPG1, CCR2, CCR5, CCRL2, CCT2, CCT3, CCT5, CCT6A, CCT8, CD109, CD14, CD163, CD163L1, CD1C, CD1D, CD1E, CD2, CD200R1, CD209, CD226, CD244, CD300A, CD300C, CD300E, CD300LB, CD300LF, CD36, CD37, CD40, CD44, CD47, CD48, CD52, CD53, CD55, CD58, CD59, CD69, CD79B, CD81, CD83, CD84, CD86, CD9, CD93, CDA, CDC37, CDC40, CDC42EP3, CDC42SE1, CDC42SE2, CDCP1, CDH23, CDK2AP1, CDK2AP2, CDKN1A, CDKN1B, CDKN1C, CDKN2D, CDV3, CEACAM4, CEBPB, CELF2, CENPX, CEP85L, CERK, CERT1, CES1, CFP, CH25H, CHCHD10, CHCHD2, CHCHD5, CHD1, CHD3, CHIC2, CHID1, CHLSN, CHMP1B, CHMP4B, CHP1, CHST11, CHST15, CHST2, CHST7, CIAO2B, CIB1, CIITA, CIMAP1B, CITED2, CKAP4, CKB, CKLF, CKS1B, CKS2, CLEC10A, CLEC12A, CLEC2B, CLEC4A, CLEC4D, CLEC4E, CLEC5A, CLEC7A, CLIC1, CLIP4, CLMN, CLNS1A, CLTB, CMIP, CMKLR1, CMTM3, CMTM6, CNBP, CNIH4, CNN2, CNOT6L, CNRIP1, CNTRL, COLEC12, COMMD6, COMMD8, COPA, COPE, COPS9, CORO1A, COTL1, COX14, COX17, COX5A, COX5B, COX6A1, COX6B1, COX6C, COX7A2, COX7B, COX7C, COX8A, COXFA4, COXFA4L3, CPD, CPED1, CPM, CPNE3, CPPED1, CPVL, CREBL2, CREG1, CREM, CRIP1, CRIP2, CRISPLD2, CRTAP, CRYBG1, CSF3R, CSGALNACT1, CSGALNACT2, CSK, CSNK1A1, CSNK1G2, CSRNP1, CSTA, CSTB, CTDSPL, CTNNB1, CTNNBIP1, CTSF, CTSH, CTSL, CUX1, CX3CR1, CXCL1, CXCL12, CXCL16, CXCL2, CXCL3, CXCL8, CXCR4, CYB5R4, CYBB, CYBRD1, CYC1, CYCS, CYFIP2, CYLD, CYP1B1, CYP2S1, CYRIA, CYRIB, CYTIP, DAAM1, DAAM2, DAB2, DAPK1, DAPP1, DAZAP1, DAZAP2, DBI, DBNL, DCAF7, DCTN3, DCTPP1, DCUN1D3, DDIT3, DDIT4, DDOST, DDX18, DDX21, DDX6, DDX60L, DECR1, DEDD2, DEK, DENND10, DENND11, DENND3, DENND5A, DESI1, DGKD, DIAPH1, DICER1, DIPK2A, DISP1, DMAC2L, DMD, DMXL2, DNAAF9, DNAJB1, DNAJC15, DNAJC7, DNAJC8, DNASE2, DNM1, DNMT1, DNPH1, DNTTIP2, DOCK10, DOCK2, DOCK5, DOCK8, DOK3, DPYD, DPYSL2, DPYSL3, DRAM2, DRAP1, DSC2, DSE, DST, DTNA, DUSP2, DUSP23, DUSP5, DUSP6, DUT, DYNC1LI1, DYNLL1, DYNLT1, E2F3, EAF1, EAF2, ECE1, ECHDC1, EDEM1, EDF1, EEF2K, EEIG2, EFHD2, EGFL7, EGR1, EGR2, EGR3, EHBP1L1, EHD1, EIF1AY, EIF2S3, EIF3A, EIF3E, EIF3F, EIF3G, EIF3H, EIF3I, EIF3K, EIF3L, EIF3M, EIF4A3, EIF4B, EIF4E2, EIF4E3, EIF4EBP2, EIF4G1, EIF4G2, EIF5A, EIF6, ELF1, ELF4, ELK3, ELL2, ELOB, ELOVL5, EMB, EMILIN2, EML4, EMP1, ENHO, ENO1, ENTPD1, ENY2, EPB41, EPB41L1, EPHX1, EPN2, EPS8, EPSTI1, ERAP2, ERBIN, EREG, ERGIC1, ERICH1, ERN1, ERP29, ETF1, ETHE1, ETS2, ETV3, ETV6, EVI2A, EVI2B, EVL, EZR, F13A1, FABP5, FAM107B, FAM110A, FAM117B, FAM13A, FAM162A, FAM20A, FAM32A, FAM89B, FAR1, FARP1, FBL, FBP1, FBXL5, FBXW7, FCAR, FCER1A, FCGR1A, FCGR2A, FCGR2B, FCGR2C, FCGR3A, FCHO2, FCN1, FDX1, FEM1C, FER, FES, FFAR2, FGD2, FGD4, FGFR1, FGR, FIBP, FILIP1L, FKBP1A, FKBP5, FLII, FLNA, FLT3, FMN1, FMNL1, FMNL2, FNDC3B, FNIP2, FOLR2, FOLR3, FOSL2, FOXN2, FPR1, FPR2, FPR3, FRAT2, FRMD4A, FRMD4B, FRY, FSCN1, FUCA1, FUOM, FXYD5, FXYD6, FYB1, FYN, G0S2, G3BP2, G6PD, GABARAPL1, GABARAPL2, GADD45B, GADD45GIP1, GAPT, GAS6, GATM, GBP1, GBP2, GBP4, GBP5, GCA, GCH1, GCHFR, GCNT1, GDI2, GFRA2, GGCT, GGTA1, GHITM, GIMAP4, GK, GK5, GLA, GLIPR2, GLRX, GLT1D1, GLTP, GMFG, GMIP, GNA13, GNAI3, GNB2, GNG11, GNG12, GNG2, GNG5, GNGT2, GNS, GPAT3, GPATCH11, GPBAR1, GPCPD1, GPI, GPNMB, GPR132, GPR155, GPR183, GPR34, GPR65, GPRIN3, GPSM3, GPX4, GRB2, GRINA, GRK2, GRK3, GRK6, GSN, GSTK1, GSTO1, GSTP1, GTF2A2, GTF3A, GUCY1A1, GUK1, GYG1, GYPC, H1-0, H1-2, H1-3, H1-4, H2AC20, H2AZ1, H2AZ2, H4C3, HADHA, HAGH, HAPSTR1, HAVCR2, HAX1, HBEGF, HCAR2, HCAR3, HCK, HCLS1, HCST, HDAC1, HDGF, HEATR3, HEBP2, HECA, HECTD2, HEG1, HELZ2, HES1, HES4, HIC1, HIF1A, HIGD2A, HINT1, HIPK2, HIPK3, HIVEP3, HK1, HK2, HK3, HLA-DMA, HLA-DMB, HLA-DOA, HLA-DQA1, HLA-DQA2, HLA-DQB1, HLA-DRB5, HLA-F, HM13, HMGA1, HMGB2, HMGCR, HMGN1, HMGN2, HMGN3, HMGN4, HNRNPA1, HNRNPAB, HNRNPC, HNRNPD, HNRNPDL, HNRNPM, HNRNPR, HOXB7, HPGDS, HPRT1, HPS5, HPSE, HRH1, HRH2, HSBP1, HSD17B10, HSH2D, HSPA1B, HSPA5, HSPE1, HTRA1, HYCC1, IAH1, ICAM1, ICAM2, ICAM3, ID2, IDH2, IDH3G, IER2, IER3, IER5, IFI30, IFI35, IFI6, IFIT2, IFIT3, IFITM1, IFITM2, IFITM3, IFNAR1, IFNAR2, IFNGR1, IFNGR2, IFT20, IGF1, IGF2R, IGFBP4, IGSF21, IGSF6, IKZF1, IL10, IL13RA1, IL17RA, IL18, IL18R1, IL1B, IL1R1, IL1R2, IL1RAP, IL1RN, IL21R, IL27RA, IL2RG, IL4I1, ILF2, IMPDH1, IMPDH2, INPP4A, INSIG1, IQSEC1, IRAG2, IRAK3, IRF1, IRF2, IRF4, IRF7, IRF8, IRF9, IRS2, ISG15, ISG20, ISG20L2, ITGA4, ITGAL, ITGAX, ITGB1, ITGB2, ITGB5, ITPK1, ITPR1, ITPR2, ITPRIP, ITSN1, IVNS1ABP, JAK2, JAK3, JAML, JARID2, JDP2, JMJD1C, JOSD1, JPT1, KANK2, KBTBD11, KCNAB2, KCNE1, KCNE3, KCNJ2, KCNJ5, KCNK6, KCNN4, KCTD20, KDM1B, KDM6B, KIAA0319L, KIAA0513, KIF2A, KLF10, KLF13, KLF3, KLHL2, KLHL8, KMO, KPNA2, KRAS, KYNU, L3MBTL3, LACTB, LAIR1, LAMTOR1, LAMTOR2, LAMTOR4, LAMTOR5, LAP3, LAPTM5, LAT2, LBR, LCP1, LCP2, LDHA, LDHB, LDLR, LEPROTL1, LFNG, LGALS1, LGALS2, LGALS3, LGALS9, LGI2, LGMN, LILRA1, LILRA2, LILRA5, LILRB1, LILRB2, LILRB3, LILRB5, LIMCH1, LIMD2, LIMS1, LIPA, LIPN, LITAF, LMNA, LMNB1, LMO2, LNPEP, LONRF1, LPCAT1, LPCAT2, LPGAT1, LPXN, LRG1, LRRC25, LRRK2, LSM10, LSM3, LSM4, LSM5, LSM6, LSM7, LSM8, LSP1, LST1, LTA4H, LTB, LTB4R, LTBP2, LTC4S, LY6E, LY86, LYN, LYPD2, LYPLA1, LYSMD2, LYST, LYVE1, LYZ, M6PR, MACF1, MACROH2A1, MAF, MAFF, MALT1, MAMDC2, MAN1A1, MAN2A2, MANF, MAP1LC3B, MAP2K1, MAP2K2, MAP2K3, MAP3K1, MAP3K13, MAP3K2, MAP3K20, MAP3K3, MAP3K8, MAP4K4, MAPK1, MAPK14, MAPK7, MAPKAPK2, MAPKAPK3, MARCKS, MARCKSL1, MARK3, MAST3, MAT2A, MBD2, MBOAT7, MBP, MCEMP1, MCM5, MCOLN1, MCOLN2, MCUB, MDFIC, MDH2, MDM2, ME1, ME2, MED13L, MEFV, MEGF9, MERTK, METRNL, METTL9, MFHAS1, MFSD12, MGAT4A, MGAT5, MGST1, MGST3, MICAL1, MICAL2, MICOS10, MICOS13, MID1IP1, MIDN, MIEN1, MIF, MIF4GD, MIS18BP1, MKNK1, MKRN1, MLX, MMP14, MMP19, MMP24OS, MNDA, MOB1A, MOB3A, MPC1, MPC2, MPG, MPHOSPH6, MPP7, MRC1, MS4A4A, MS4A6A, MSL3, MSN, MSR1, MSRB1, MT2A, MTDH, MTF1, MTHFD2, MTHFS, MTMR11, MTMR3, MTMR6, MTPN, MTSS1, MTURN, MVP, MX1, MX2, MXD1, MYCBP2, MYD88, MYDGF, MYH9, MYL12B, MYO1E, MYO1F, MYO1G, MYO5A, MYO7A, MYO9B, MYOF, MZT2A, MZT2B, NAA10, NAA38, NAAA, NACC2, NADK, NAGK, NAMPT, NAP1L1, NAV1, NAV2, NBDY, NBEAL2, NBL1, NBN, NCF2, NCF4, NCOA2, NDEL1, NDRG1, NDRG2, NDUFA1, NDUFA11, NDUFA12, NDUFA13, NDUFA6, NDUFAB1, NDUFB1, NDUFB11, NDUFB2, NDUFB3, NDUFB4, NDUFB5, NDUFB7, NDUFB8, NDUFB9, NDUFC2, NDUFS6, NDUFS7, NDUFS8, NDUFV2, NEDD8, NEDD9, NET1, NEU1, NEURL1, NFAM1, NFAT5, NFATC2, NFE2L2, NFE2L3, NFIA, NFIL3, NFKB1, NFKB2, NFKBIA, NFKBID, NFKBIE, NFKBIZ, NHP2, NHSL2, NIBAN1, NICOL1, NID1, NIN, NINJ1, NISCH, NKG7, NLRC4, NLRC5, NLRP3, NME1, NMI, NOCT, NOD2, NOL4L, NOP10, NOP53, NOPCHAP1, NPM1, NR1D2, NR4A1, NR4A2, NR4A3, NRARP, NRGN, NRP1, NRP2, NT5C, NUB1, NUCLEOLIN, NUDT1, NUDT16, NUMB, NUP210, NUP214, NUP50, NUP58, NUTF2, OAS1, OAS2, OAS3, OASL, OAZ2, ODC1, OGDH, OGFR, OGFRL1, OLFML2B, OLR1, OPN3, ORAI2, ORMDL1, OSBPL1A, OSBPL8, OSCAR, OSM, OST4, OSTC, OSTF1, OTUD1, OXSR1, P2RX1, P2RY1, P2RY12, P2RY13, P2RY14, P2RY6, PA2G4, PABPC4, PAG1, PAIP2, PAK1, PAK2, PALM2AKAP2, PARK7, PARP9, PARVG, PAXX, PCDH12, PCGF5, PCMT1, PCNA, PCNX1, PCYOX1, PDCD5, PDCL3, PDE4B, PDE4D, PDGFB, PDGFC, PDIA3, PDIA6, PDK4, PDLIM1, PDLIM2, PDPK1, PEA15, PEAK1, PECAM1, PEDS1, PER3, PFDN1, PFDN2, PFKFB3, PFKP, PGAM1, PGD, PGK1, PGLS, PHACTR1, PHB1, PHB2, PHC2, PHF19, PHF20, PHF20L1, PHLDA1, PHLDA2, PHPT1, PHTF2, PIAS2, PICALM, PID1, PIK3AP1, PIK3CG, PILRA, PIM1, PIM3, PIP4K2A, PITPNC1, PITPNM1, PKIB, PKM, PKN1, PKP2, PLA2G15, PLAAT4, PLAC8, PLAGL2, PLAUR, PLBD1, PLCB1, PLD3, PLD4, PLEK, PLEKHA1, PLEKHG5, PLIN2, PLP2, PLPP3, PLSCR1, PLTP, PLXDC2, PLXNA2, PLXNC1, PLXND1, PMAIP1, PMP22, PNPLA6, PNPLA8, POLE4, POLR1D, POLR1F, POLR2E, POLR2L, POMP, POU2F2, PPA1, PPCDC, PPDPF, PPIB, PPIF, PPM1B, PPM1F, PPM1G, PPM1L, PPM1N, PPP1CA, PPP1CB, PPP1CC, PPP1R14B, PPP1R15A, PPP1R15B, PPP2R5A, PPP4C, PPP4R3A, PPT1, PRAM1, PRCP, PRDM1, PRDX1, PRDX5, PRELID1, PREX1, PRKACA, PRKAG2, PRKCB, PRMT1, PRMT2IP, PRMT9, PROS1, PRR13, PRSS23, PSD3, PSEN1, PSMA1, PSMA4, PSMA5, PSMA7, PSMB1, PSMB10, PSMB2, PSMB3, PSMB6, PSMB7, PSMB8, PSMB9, PSMC4, PSMC5, PSMD14, PSMD2, PSMD4, PSMD7, PSMD8, PSME1, PSME2, PSTPIP1, PSTPIP2, PTEN, PTGER2, PTGER3, PTGER4, PTGES3, PTGIR, PTGS2, PTK2B, PTMS, PTP4A2, PTP4A3, PTPN1, PTPN2, PTPN22, PTPN6, PTPN7, PTPRE, PTPRJ, PTRHD1, PTX3, PURB, PXK, PYCARD, PYGL, QPCT, QSOX1, R3HDM4, RAB10, RAB11FIP1, RAB11FIP4, RAB13, RAB20, RAB27A, RAB29, RAB31, RAB32, RAB34, RAB37, RAB3D, RAB3IL1, RAB5IF, RAB7A, RAB7B, RAB8A, RAB8B, RABGAP1L, RABGEF1, RAC2, RALA, RAN, RANBP1, RANBP2, RAP1B, RAP1GAP2, RAP2A, RAP2C, RAPGEF1, RAPH1, RARA, RASAL3, RASGEF1B, RASGRP2, RASSF2, RASSF3, RASSF4, RASSF5, RB1, RBBP8, RBCK1, RBIS, RBM3, RBM8A, RBP7, RBX1, RCC2, RCN3, RCOR1, REEP5, REL, RELT, REPS1, RETN, RFK, RFLNB, RFTN1, RGCC, RGL1, RGS1, RGS10, RGS18, RGS19, RGS2, RHOBTB3, RHOC, RHOF, RHOG, RILPL2, RIN1, RIN2, RIN3, RIOK3, RIPK2, RIPOR2, RNASE1, RNASE2, RNASE6, RNASEH2C, RNASET2, RND3, RNF122, RNF139, RNF141, RNF144B, RNF149, RNF166, RNF19B, RNF213, RNF24, RNF7, RNH1, ROCK1, ROGDI, ROMO1, RP2, RPA3, RRAS, RRP12, RTN1, RTN3, RTRAF, RUNX1, RUNX3, RXRA, RYBP, S100A12, S100A13, S100A8, S100A9, S100Z, S1PR4, SAMD9, SAMD9L, SAMHD1, SAMSN1, SAP30, SASH1, SASH3, SAXO6, SCAND1, SCARB1, SCFD1, SCIMP, SCLT1, SCN1B, SCN9A, SCO2, SCPEP1, SDC3, SDE2, SDF2L1, SDHB, SEC11A, SEC14L1, SEC61B, SEC61G, SECTM1, SELENOK, SELENOP, SELENOS, SELL, SELPLG, SEM1, SEMA4D, SEPTIN6, SEPTIN7, SEPTIN9, SERBP1, SERINC5, SERP1, SERPINA1, SERPINB1, SERPINB2, SERPINB8, SERPINB9, SERPINF1, SERPING1, SESN1, SET, SETBP1, SETX, SF3B5, SF3B6, SFMBT2, SFT2D2, SGK1, SGMS1, SGMS2, SH2B2, SH2D3C, SH3BGRL3, SH3BP1, SH3BP2, SH3BP4, SH3KBP1, SH3PXD2A, SH3RF1, SHE, SHISA5, SHKBP1, SHMT1, SHOC2, SHTN1, SIDT2, SIGLEC1, SIGLEC10, SIGLEC14, SIK3, SINHCAF, SIPA1L1, SIRPB1, SIRT7, SKAP2, SKIL, SLA, SLAMF7, SLAMF8, SLC11A1, SLC16A3, SLC16A6, SLC16A7, SLC18B1, SLC20A1, SLC24A4, SLC25A19, SLC25A25, SLC25A3, SLC25A37, SLC25A5, SLC2A3, SLC2A6, SLC31A2, SLC35E3, SLC36A4, SLC38A1, SLC39A8, SLC40A1, SLC43A2, SLC44A2, SLC48A1, SLC7A5, SLC7A7, SLC7A8, SLC9A9, SLCO2B1, SLFN11, SLFN5, SLIRP, SMAD1, SMAP2, SMARCD3, SMCHD1, SMCO4, SMDT1, SMPDL3A, SNAP23, SNAP29, SNAPC3, SNCA, SNN, SNRK, SNRNP25, SNRPB, SNRPD1, SNRPD2, SNRPE, SNRPF, SNRPG, SNU13, SNX10, SNX17, SNX18, SNX20, SNX27, SNX3, SNX5, SOCS3, SOD1, SOD2, SORL1, SORT1, SOX4, SP110, SP140, SP3, SPATA13, SPATA6, SPATS2L, SPCS1, SPECC1, SPG11, SPI1, SPINT2, SPN, SPRED1, SPTLC2, SPTY2D1, SQOR, SRA1, SRC, SRI, SRM, SRSF9, SSB, SSBP1, SSBP4, SSH2, SSNA1, SSR2, SSR3, SSR4, ST3GAL5, ST8SIA4, STAB1, STARD13, STAT1, STAT2, STAT3, STEAP4, STK10, STK17A, STK17B, STK24, STK26, STK38, STK4, STK40, STMN1, STMP1, STON2, STX11, STX4, STXBP2, SUB1, SULF2, SUN2, SVIL, SWAP70, SYAP1, SYNGR2, SYTL1, SYTL3, TADA3, TAF10, TAF13, TAGAP, TAGLN, TAGLN2, TALDO1, TAMALIN, TANK, TAOK3, TAP1, TAP2, TAPBP, TASL, TAX1BP1, TBC1D1, TBC1D10C, TBC1D14, TBC1D8, TBCA, TBCB, TBL1X, TBXAS1, TCEA3, TCF4, TCF7L2, TCIRG1, TCTN3, TDG, TENT4B, TERF2IP, TES, TESC, TET2, TFDP1, TGFBR3, TGIF1, THAP2, THBD, THBS1, THEMIS2, THOC7, THRA, TICAM1, TIMM10, TIMM13, TIMM8B, TIMP1, TIPARP, TKT, TLE3, TLE4, TLN1, TLR2, TLR7, TLR8, TM9SF4, TMA7, TMBIM4, TMC6, TMC8, TMCC3, TMED3, TMEM109, TMEM131L, TMEM134, TMEM141, TMEM14C, TMEM154, TMEM160, TMEM167A, TMEM170B, TMEM176A, TMEM176B, TMEM256, TMEM258, TMEM37, TMEM71, TMPO, TMTC1, TMX4, TNF, TNFAIP3, TNFAIP8, TNFRSF14, TNFRSF1A, TNFRSF1B, TNFRSF21, TNFRSF25, TNFRSF8, TNFSF10, TNFSF13B, TNFSF9, TNS1, TNS3, TOB1, TOM1, TOMM20, TOMM22, TOP1, TOP2B, TOR2A, TP53BP2, TPCN1, TPI1, TPM1, TPM4, TPMT, TPRKB, TRABD, TRAF3IP3, TRAPPC1, TRAPPC10, TREM1, TRERF1, TRIM22, TRIM38, TRIP12, TRIR, TRMT6, TSC22D4, TSPAN14, TSPAN15, TSPAN32, TSPAN33, TSPAN4, TSPO, TSTD1, TTC19, TTN, TUBA1A, TUBA1C, TUBA4A, TUBB, TUBB4B, TUFM, TUT7, TWF2, TXN, TXNDC17, TYMP, UACA, UBA3, UBAC2, UBALD2, UBASH3B, UBE2D1, UBE2D2, UBE2J1, UBE2L3, UBE2L6, UBE2N, UBE2R2, UBL5, UBR4, UBXN1, UBXN11, UBXN2B, UCHL3, UCP2, UFC1, UGCG, UHMK1, ULK2, UNC119, UNC13D, UPP1, UQCC2, UQCR10, UQCR11, UQCRFS1, UQCRH, UQCRQ, USP10, USP15, USP3, USP53, UTRN, UVRAG, UXT, VAMP5, VAMP8, VAPA, VASP, VAT1, VAV1, VCAN, VCL, VDAC1, VDAC2, VDR, VEGFA, VMA21, VMO1, VMP1, VNN1, VNN2, VPS29, VPS35, VPS53, VSIG4, VSIR, WAC, WARS1, WAS, WASF2, WDFY1, WDFY4, WDR1, WDR11, WDR26, WDR36, WDR45B, WIPF1, WLS, WSB1, WTAP, WWP1, XAF1, XBP1, XRCC5, XRCC6, XRN2, XYLT1, YIF1B, YPEL2, YPEL5, YTHDF3, YWHAH, ZBED11, ZBTB11, ZBTB16, ZBTB18, ZBTB7A, ZC3H12A, ZCCHC2, ZCCHC24, ZCRB1, ZDHHC20, ZFAND5, ZFAND6, ZFHX3, ZNF106, ZNF117, ZNF207, ZNF217, ZNF267, ZNF281, ZNF331, ZNF385A, ZNF593, ZNF703, ZNF706, ZYX

Column: 44161_2025_709_MOESM2_ESM.xlsx-Fig_4k-Fig_4k_Marker_genes_used_in_the_heatmap_for_each_non-ischemic_vs_PAD_MacMo_subtype_comparison
Genes (663): ABCA1, ABCA6, ABCA9, ABL2, ACSL1, ACSL3, ADA2, ADGRG6, ADK, AGFG1, ALDH1A1, ALDH2, ALOX5AP, ANKRD28, AP1S2, APOBEC3C, APOC1, APOE, APOL3, AQP9, AREG, ARF5, ARF6, ARHGAP24, ARHGAP6, ARHGDIB, ARID5A, ARIH1, ARL4A, ARL4C, ARL6IP1, ARPC1B, ARRDC2, ASRGL1, ATF5, ATM, ATP1B3, ATP2B1, ATP5F1C, ATP5MC2, ATP5MK, ATP6V1F, AXL, B3GNT5, B4GALT1, BCL10, BCL2A1, BCL3, BHLHE40, BID, BIRC3, BLNK, BRD2, BST2, BTG1, C12orf57, C16orf54, C1QA, C1QC, C1orf56, C2, C5AR1, C9orf72, CALCRL, CALHM6, CAMK1D, CAMK2D, CAPG, CARD19, CASP1, CASP9, CAV1, CCDC152, CCDC170, CCDC80, CCDC88A, CCL13, CCL18, CCL2, CCL3, CCND2, CCND3, CCNDBP1, CCNH, CCNI, CCRL2, CD109, CD14, CD163, CD1C, CD1D, CD1E, CD302, CD37, CD44, CD48, CD83, CD84, CD86, CD9, CD93, CDKN1A, CDV3, CELF2, CH25H, CHCHD10, CHML, CHMP1B, CHMP4B, CHSY1, CITED2, CKLF, CKM, CKS2, CLEC10A, CLEC2B, CLEC4E, CLEC7A, CLIC2, CMTM6, CNPY3, CNTRL, COCH, COMMD6, CORO1A, CORO1B, COTL1, COX5A, COX7A2, COX7A2L, COX7C, COXFA4L3, CPED1, CPM, CR1, CREB5, CREBRF, CREM, CRIP1, CRIP2, CSF1R, CSGALNACT2, CSRNP1, CTSH, CTSL, CX3CR1, CXCL16, CXCL3, CXCR4, CYC1, CYP27A1, CYRIA, CYTIP, DBP, DDIT3, DDIT4, DDX21, DDX60L, DECR1, DEDD2, DEGS1, DGKA, DHRS4L2, DICER1, DNAJA1, DNAJB1, DNAJB4, DNAJB6, DNASE2, DOCK4, DOK2, DPYSL2, DPYSL3, DSE, DUSP2, DYRK2, EDEM1, EGR1, EHD1, EIF2S3, EIF3F, EIF3G, EIF3H, EIF3I, EIF3K, EIF4A2, EIF5A, ELL2, EMILIN2, EMP1, ENO3, EPS8, EPSTI1, ERP29, ESD, ETS2, ETV3, ETV6, EVL, F13A1, FABP5, FBP1, FCER1A, FCGR1A, FCGR2B, FCHO2, FILIP1L, FKBP1A, FKBP5, FLOT1, FMN1, FMNL1, FOLR2, FOSL2, FOXP1, FPR1, FPR2, FRG1, FRMD4B, FXYD5, FXYD6, G0S2, GABRB2, GADD45B, GBP4, GBP5, GCH1, GCNT1, GDPD1, GFRA2, GGA1, GGTA1, GIMAP1, GIMAP7, GIMAP8, GK, GM2A, GMPR2, GNA13, GNG11, GNLY, GNPDA1, GPBAR1, GPBP1, GPNMB, GPR183, GPR34, GPSM3, GPX4, GRB2, GRK2, GSN, GSTK1, GSTO1, GSTP1, GTF2B, GYPC, H1-0, H2AC20, HACD2, HBEGF, HCAR3, HCLS1, HCST, HIC1, HIF1A, HIGD2A, HINT1, HIPK3, HLA-DMA, HLA-DMB, HLA-DQA1, HLA-DQA2, HLA-DRB5, HLA-F, HMGA1, HMGB2, HMOX1, HNRNPAB, HPGDS, HRH1, HSD17B11, HSPA1A, HSPA1B, HSPA6, HSPB1, HSPD1, HSPE1, HSPH1, HTRA1, ID2, IER3, IER5, IER5L, IFI30, IFI6, IFNAR2, IFNGR1, IGF1, IGFBP7, IGSF21, IGSF6, IL10, IL10RA, IL17RA, IL1B, IL1RN, INSIG1, IRAK3, IRF1, IRF8, IRS2, ISG15, ITPR2, ITPRIPL2, ITSN1, IVNS1ABP, JAML, JDP2, JOSD1, KANK2, KBTBD2, KCNE1, KCNJ2, KDM6B, KL, KLF10, KLF3, KLHL8, KRT10, KRTCAP2, KTN1, LAPTM5, LCP1, LGALS2, LGALS3, LGALS9, LILRB1, LILRB2, LIMD2, LIPA, LITAF, LMBRD1, LMNA, LPAR6, LPL, LPXN, LRRC75A, LRRK2, LSP1, LTBP2, LTC4S, LY6E, LY86, LYSMD2, LYVE1, MAF, MALT1, MAMDC2, MAN1A1, MAP3K14, MAP3K8, MARCKSL1, MARCO, MARK3, MAT2A, MB, MBD2, MDFIC, MDM2, MEF2C, MEF2D, MEGF9, MGLL, MICOS10, MIF, MIS18BP1, MITF, MKNK1, MMP19, MS4A4E, MT2A, MTMR11, MTPN, MTSS1, MTURN, MXI1, MYADM, MYO5A, NAIP, NAMPT, NCF1, NCF4, NDRG2, NDUFA11, NDUFA12, NDUFA13, NDUFS8, NFE2L2, NFIA, NFIL3, NFKBIA, NFKBIE, NINJ1, NLRP3, NR1D2, NR4A1, NR4A2, NR4A3, NRP1, NRP2, NUDT16, NXT1, OCIAD1, OLR1, OTOA, OTUD1, OTULINL, P2RY1, P2RY14, PAG1, PAK1, PALM2AKAP2, PARVB, PAXX, PCBP1, PCMTD1, PDE4B, PDGFB, PET100, PFKFB3, PFKP, PGAM1, PHACTR1, PHC2, PHLDA1, PHLDA2, PIM3, PKIB, PKP2, PLA2G2A, PLAAT3, PLAAT4, PLAUR, PLBD1, PLD4, PLEK, PLEKHO1, PLIN2, PLP2, PLTP, POLR1F, POLR1H, POLR2L, PPIF, PPM1K, PPP1CB, PPP1R15A, PPP1R15B, PPP3CA, PQBP1, PRCP, PRDM1, PRMT9, PSMA6, PSMB1, PSMB3, PSMB9, PSME1, PSME2, PSMG2, PTEN, PTGER4, PTGES, PTMS, PTP4A2, PTPN1, PTPRE, PURB, RAB11FIP1, RAB20, RAB32, RABAC1, RAP2B, RARA, RASSF4, RASSF5, RB1, RBP7, REL, RGCC, RGS10, RGS2, RGS5, RHOC, RHOG, RHOU, RILPL2, RIPK2, RIPOR2, RNASE1, RND3, RNF141, RNF144B, RNF149, RNF166, RNF5, RNH1, ROBO4, ROCK1, RTN1, RUNX3, S100A8, S100A9, SAMSN1, SAP30, SARAF, SASH1, SAT2, SCIMP, SCN9A, SCNM1, SCO2, SDC2, SDS, SELENOH, SELENOK, SELENOP, SEPTIN2, SERPINA1, SERPINF1, SERTAD1, SERTAD3, SESN1, SET, SGK1, SGMS2, SH2D3C, SH3BGRL3, SH3BP5, SIGLEC1, SLA, SLAMF8, SLC11A1, SLC15A3, SLC1A3, SLC25A3, SLC25A37, SLC25A5, SLC2A3, SLC2A6, SLC35E3, SLC38A1, SLC39A8, SLC40A1, SLC43A2, SLC8A1, SLC9A9, SMAP2, SMDT1, SNAPC1, SNN, SNRPD2, SNX10, SOD2, SPI1, SPTLC2, SQSTM1, SRGAP1, SRGAP2C, SRSF7, SSH2, SSR2, STAT1, STK17B, STX10, STX11, STX4, SUB1, SUCNR1, SULF2, SULT1A1, SYAP1, SYNGR2, TAGLN2, TBC1D9, TCF4, TCOF1, TFRC, TGFB1, TGFBR3, TGM2, THBD, THBS1, TIMP1, TKT, TLE4, TLR2, TMEM109, TMEM176A, TMEM176B, TMEM230, TNF, TNFAIP3, TNFRSF10B, TNFSF10, TNFSF13B, TNFSF9, TNS3, TOM1, TP53I13, TPI1, TPM1, TPM4, TPRA1, TREM1, TREM2, TRIR, TSPO, TSTD1, TTN, TUBA1A, TUBA1B, TUT7, UBE2L6, UBE2S, UPP1, UQCRFS1, USP37, UXT, VAMP5, VAPA, VAT1, VCAN, VDR, VEGFA, VIPR1, VMO1, VMP1, VNN1, VOPP1, VPS29, VSIG4, VSIR, WAC, WARS1, WDR26, WDR45B, WSB1, YES1, YPEL3, ZBTB16, ZBTB20, ZC3H12A, ZDHHC1, ZFAND5, ZFHX3, ZFYVE16, ZNF281, ZNF331, ZNF385A, ZNF703, ZYX

Column: 44161_2025_709_MOESM2_ESM.xlsx-Extended_Data_Fig_5e-Extended_Data_Fig_5e_Marker_genes_used_in_the_heatmap_for_LYVE1hiMHCIIlow_macrophages_in_non-ischemic_vs_PAD_comparison
Genes (196): ABCA6, ABL2, ACSL1, ADM, ALDH1A1, ALOX5AP, ANKRD28, ARL4C, ARRDC3, ASAH1, ATP1B3, ATP2A2, BCL2A1, BRI3, C5AR1, C5AR2, CA3, CALM3, CCDC152, CCDC80, CCL13, CCL18, CCL3, CCL4, CCNH, CD14, CD37, CD44, CDKN1A, CDKN1C, CDV3, CH25H, CHSY1, CKM, COCH, CREB5, CREBRF, CREM, CRIP1, CSF1R, CST3, CSTB, CTSB, CTSD, CTSL, CXCL14, CXCL3, CXCL8, DDX18, DDX21, DNAJB1, DNAJB4, DUSP1, DYNC1H1, EGR2, EGR3, EIF4A3, ELL2, EMILIN2, EMP1, ENO3, EZR, F13A1, FCGR3A, FILIP1L, FOSL2, FPR1, FTH1, FTL, FXYD6, GABRB2, GIMAP4, GLUL, GM2A, GNA13, GPNMB, GPR183, GPR34, H4C3, HBEGF, HLA-DQA2, HLA-DRB5, HPGDS, HSPA1A, HSPA1B, HSPB1, HSPE1, IER5, IFI44L, IGFBP7, IGSF6, IL10, IL10RA, IL1B, IL1RN, ITM2B, IVNS1ABP, JOSD1, KDM6B, KLF10, KLF2, KLF6, LAPTM5, LGALS1, LGALS3, LMNA, LTC4S, MAF, MAMDC2, MAN1A1, MARCO, MAT2A, MCL1, METRNL, MPP1, MT1E, MT1M, MT1X, MT2A, MX2, MYL2, MYO5A, NAIP, NAMPT, NEB, NLRP3, NNMT, NR4A2, NR4A3, NRP1, OSM, OTULINL, P2RY14, PCNX4, PDK4, PHACTR1, PLA2G2A, PLAUR, PLCG2, PLEKHO1, PLIN2, PLTP, PRMT9, RANBP2, RASGEF1B, RASSF4, RBPJ, RGS10, RGS2, RGS5, RHOU, RILPL2, RND3, S100A8, S100A9, SAMSN1, SELENOP, SEMA4A, SGK1, SH3BP5, SLC11A1, SLC1A3, SLC2A3, SLC40A1, SOD2, SRGN, STX11, STX4, SYAP1, TAGLN, TAGLN2, TAMALIN, TCOF1, TFRC, THBD, THBS1, TLE4, TMEM176B, TNF, TPM1, TREM1, TRIB1, TTN, TTYH3, TUBA1A, TXNIP, TYMP, UBB, USP36, VCAN, VMP1, WDR45B, XIRP2, YPEL3, ZFAND5, ZNF331

Column: 44161_2025_709_MOESM2_ESM.xlsx-Fig_5_non-ischemic_CellChat-Unnamed_3
Genes (163): ADGRE5, ADM, AGRN, ALCAM, ANGPT1, ANGPT2, ANGPTL1, ANGPTL2, ANGPTL4, ANXA1, APP, AREG, BMP2, BMP4, BMP5, C3, CCL14, CCL2, CCL3, CCL3L3, CCL4, CCL5, CCL8, CD226, CD34, CD40LG, CD46, CD48, CD6, CD69, CDH15, CDH4, CDH5, CLDN11, CLEC2B, CLEC2D, COL1A1, COL1A2, COL4A1, COL4A2, COL6A1, COL6A2, COL6A3, CSF1, CSPG4, CTSG, CX3CL1, CXCL12, CXCL2, CXCL3, CXCL8, DLK1, DLL1, DLL4, DSC2, EDN1, EFNA1, EFNA5, EFNB1, EFNB2, EREG, ESAM, F11R, FGF2, FGF7, FLT3LG, FN1, GAS6, GRN, GZMA, HBEGF, HGF, HLA-A, HLA-B, HLA-C, HLA-DMA, HLA-DMB, HLA-DOA, HLA-DPA1, HLA-DPB1, HLA-DQA1, HLA-DQA2, HLA-DQB1, HLA-DRA, HLA-DRB1, HLA-DRB5, HLA-E, HLA-F, HSPG2, ICAM1, ICAM2, IFNG, IGF1, IGF2, IL16, IL1B, IL6, ITGB2, JAG1, JAG2, JAM2, JAM3, KITLG, LAMA2, LAMA3, LAMA4, LAMA5, LAMB1, LAMB2, LAMC1, LCK, LGALS9, LIF, MDK, MIF, MPZL1, NAMPT, NCAM1, NECTIN2, NECTIN3, NEGR1, OSM, PDGFA, PDGFB, PDGFC, PDGFD, PECAM1, PGF, POSTN, PROS1, PTN, PTPRC, PTPRM, RARRES2, RELN, SELE, SELL, SELPLG, SEMA3A, SEMA3C, SEMA3D, SEMA3E, SEMA3G, SEMA4A, SEMA4D, SEMA6A, SIGLEC1, TGFB1, TGFB2, THBS1, THBS2, THBS3, THBS4, TNF, TNFSF10, TNFSF8, TNXB, VEGFA, VEGFB, VEGFC, VEGFD, WNT11, WNT5A

Column: 44161_2025_709_MOESM2_ESM.xlsx-Fig_5_non-ischemic_CellChat-Unnamed_4
Genes (112): ACKR1, ACKR2, ACKR3, ALCAM, AXL, C3AR1, CALCR, CALCRL, CCR1, CCR2, CCR5, CD226, CD244, CD34, CD36, CD4, CD40, CD44, CD47, CD55, CD6, CD74, CD8A, CD8B, CDH15, CDH4, CDH5, CLDN11, CMKLR1, CMKLR2, CSF1R, CX3CR1, CXCR2, CXCR4, DAG1, DSG2, EDNRA, EDNRB, EGFR, EPHA3, EPHA4, EPHB4, ESAM, F11R, F2R, FGFR1, FGFR4, FLT1, FLT3, FLT4, FPR1, FPR2, FZD1, FZD2, FZD4, FZD6, GLG1, HAVCR2, ICAM1, ICAM2, IGF1R, IGF2R, IL1R2, INSR, ITGAL, JAG1, JAM2, JAM3, KDR, KIT, KLRB1, LILRB1, LILRB3, LRP1, MCAM, MERTK, MET, MPZL1, MRC1, NCAM1, NECTIN2, NEGR1, NOTCH1, NOTCH2, NOTCH3, NOTCH4, NUCLEOLIN, PARD3, PDGFRA, PDGFRB, PECAM1, PLXNA2, PLXNB2, PLXND1, PODXL, PTPRC, PTPRM, SDC2, SDC3, SDC4, SELE, SELL, SELP, SORT1, SPN, TEK, TLR4, TNFRSF10A, TNFRSF1A, TNFRSF1B, TNFRSF8, VCAM1

Column: 44161_2025_709_MOESM2_ESM.xlsx-Fig_5_non-ischemic_CellChat-Unnamed_9
Genes (52): ADGRE5, AGRN, ALCAM, ANXA1, APP, CALCR, CD226, CD34, CD40, CD46, CD48, CD6, CDH5, CHDH, CRYGC, CSPG4, EGF, ESAM, F11R, FLT3, FN1, GRN, HGF, IGF1, IL16, IL1A, IL6, ITGB2, KIT, LCK, LIFR, MIF, MPZ, NAMPT, NCAM1, OSM, PECAM1, PROS1, PTN, PTPRC, PTPRM, RELN, RNASE2, SELE, SELL, SELPLG, SEMA3F, THBS1, TNF, TNFRSF8, TNFSF10, VEGFA

Column: 44161_2025_709_MOESM2_ESM.xlsx-Fig_5_PAD_CellChat-Unnamed_3
Genes (167): ADGRE5, ADM, AGRN, ANGPT1, ANGPT2, ANGPTL1, ANGPTL2, ANGPTL4, ANXA1, APP, AREG, BAG6, BMP4, BMP5, C3, CCL13, CCL14, CCL18, CCL2, CCL3, CCL3L3, CCL4, CCL5, CCL8, CD226, CD34, CD46, CD48, CD69, CDH15, CDH5, CLDN11, CLEC2B, CLEC2D, COL1A1, COL1A2, COL4A1, COL4A2, COL6A1, COL6A2, COL6A3, CSF1, CSPG4, CTSG, CX3CL1, CXCL12, CXCL2, CXCL3, CXCL8, DLK1, DLL1, DLL4, DSC2, EDN1, EFNA1, EFNA5, EFNB1, EFNB2, EREG, ESAM, F11R, FGF2, FGF7, FN1, GAS6, GRN, GZMA, HBEGF, HGF, HLA-A, HLA-B, HLA-C, HLA-DMA, HLA-DMB, HLA-DOA, HLA-DPA1, HLA-DPB1, HLA-DQA1, HLA-DQA2, HLA-DQB1, HLA-DRA, HLA-DRB1, HLA-DRB5, HLA-E, HLA-F, HSPG2, ICAM1, ICAM2, IFNG, IGF1, IGF2, IL16, IL1B, IL6, IL7, ITGB2, JAG1, JAG2, JAM2, JAM3, KITLG, LAMA2, LAMA3, LAMA4, LAMA5, LAMB1, LAMB2, LAMC1, LCK, LGALS9, LIF, MDK, MIF, MPZL1, NAMPT, NCAM1, NECTIN2, NECTIN3, NEGR1, OSM, PDGFA, PDGFB, PDGFC, PDGFD, PECAM1, PGF, POSTN, PROS1, PTN, PTPRC, PTPRM, RARRES2, RELN, RETN, SELE, SELL, SELPLG, SEMA3A, SEMA3C, SEMA3D, SEMA3E, SEMA3F, SEMA3G, SEMA4A, SEMA4D, SEMA6A, SEMA6B, SIGLEC1, TGFB1, TGFB2, THBS1, THBS2, THBS3, THBS4, THY1, TNC, TNF, TNFSF10, TNFSF8, TNXB, VEGFA, VEGFB, VEGFC, VEGFD, VWF, WNT11, WNT5A

Column: 44161_2025_709_MOESM2_ESM.xlsx-Fig_5_PAD_CellChat-Unnamed_4
Genes (105): ACKR1, ACKR2, ACKR3, AXL, C3AR1, CALCR, CALCRL, CAP1, CCR1, CCR2, CCR5, CD226, CD244, CD34, CD36, CD4, CD44, CD47, CD55, CD74, CD8A, CD8B, CDH11, CDH15, CDH5, CLDN11, CMKLR1, CSF1R, CX3CR1, CXCR2, CXCR4, DAG1, DSG2, EDNRA, EDNRB, EGFR, EPHA4, EPHB4, ESAM, F11R, F2R, FGFR1, FGFR4, FLT1, FLT4, FPR1, FPR2, FZD1, FZD4, FZD6, GLG1, HAVCR2, ICAM1, ICAM2, IGF1R, IGF2R, IL1R2, INSR, ITGAL, JAG1, JAM2, JAM3, KDR, KIT, KLRB1, LILRB1, LILRB3, LRP1, MCAM, MERTK, MET, MPZL1, MRC1, NCAM1, NCR3, NECTIN2, NEGR1, NOTCH1, NOTCH2, NOTCH3, NOTCH4, NUCLEOLIN, PDGFRA, PDGFRB, PECAM1, PLXNA2, PLXNB2, PLXND1, PODXL, PTPRC, PTPRM, SDC2, SDC3, SELE, SELL, SELP, SORT1, SPN, TEK, TLR4, TNFRSF10A, TNFRSF1A, TNFRSF1B, TNFRSF8, VCAM1

Column: 44161_2025_709_MOESM2_ESM.xlsx-Fig_5_PAD_CellChat-Unnamed_9
Genes (51): ADGRE5, AGRN, ANXA1, APP, CALCR, CD226, CD34, CD46, CD48, CDH5, CHDH, CRYGC, CSPG4, EGF, ESAM, F11R, FN1, GRN, HGF, IGF1, IL16, IL1A, IL2, IL6, ITGB2, KIT, LCK, LIFR, MIF, MPZ, NAMPT, NCAM1, OSM, PECAM1, PROS1, PTN, PTPRC, PTPRM, RELN, RNASE2, SELE, SELL, SELPLG, SEMA3F, THBS1, THY1, TNF, TNFRSF8, TNFSF10, VEGFA, VWF
